Source: Rummagene, which extracts columns of genes from supplementary tables. Genes are given as human symbols even where the study used another organism, and not in the table's order.

Genes (7): CAT GAPDH GPX1 HMOX1 NQO1 SOD1 TJP1
Column: vetsci-11-00154.nxml-Table_1-Gene

Paper: PMC11053601
